Paper: PMC10138576
Source: Rummagene, which extracts columns of genes from supplementary tables. Genes are given as human symbols even where the study used another organism, and not in the table's order.

Column: ijms-24-07468.nxml--Modification_in_ADMSC
Genes (5): FGF21, NRG4, PDX1, SOD2, UCP1
